Source: Rummagene, which extracts columns of genes from supplementary tables. Genes are given as human symbols even where the study used another organism, and not in the table's order.

Genes (5): AMBP, APOF, FCN3, LDHB, PROCR
Column: 12979_2025_527_MOESM1_ESM.pdf-48-Unnamed_0

Genes (23): AHSG, APOA4, APOC1, APOD, APOM, CETP, GPX3, GREM1, HGFAC, HRG, IGF2, IGFBP3, ITIH1, ITIH2, LCAT, MCAM, MRM3, PON1, PROC, SAE1, SELENOP, SLC25A6, SPP2
Column: 12979_2025_527_MOESM1_ESM.pdf-51-Unnamed_0

Genes (9): BDNF, CCL2, CCL5, CXCL9, GDF15, IL2, IL6, SERPINE1, TNFSF10
Column: 12979_2025_527_MOESM2_ESM.docx-0-Marker

Genes (6): BDNF, CCL2, CCL5, CXCL9, GDF15, IL6
Column: 12979_2025_527_MOESM3_ESM.xlsx-Cytokines_RS_LLS_corr_age_sex-cytokines; 12979_2025_527_MOESM3_ESM.xlsx-Cytokines_NTR_LMER_corr_age_sex-cytokines

Paper: PMC12418662
